Paper: PMC9629806 (part 1 of 2)
Gene lists read by software from the paper's tables and supplementary files (Rummagene). Names were converted to human gene symbols, whatever the organism studied; row order is not kept.

Column: oncotarget-13-28302-s007.xlsx-CC_Genes-Unnamed_228
Genes (9): CHRDL1, BCL2L14, ARID3B, EDC4, C14orf119, DDX60, COX15, CHIT1, CA5A

Column: oncotarget-13-28302-s007.xlsx-CC_Genes-Unnamed_231
Genes (9): CLCA1, DIDO1, CREM, C5, ART3, CLDN16, EFR3A, CASK, BDH2

Column: oncotarget-13-28302-s007.xlsx-CC_Genes-Unnamed_233
Genes (9): DKK3, CNBD2, EIF3E, ANKH, CUL3, ASB15, CLEC10A, CAPZA1, CCDC117

Column: oncotarget-13-28302-s007.xlsx-CC_Genes-Unnamed_234
Genes (9): ANKRA2, CLEC12A, ASZ1, CLN5, CNTFR, BRICD5, CUL7, CASP12, EIF3H

Column: oncotarget-13-28302-s007.xlsx-CC_Genes-Unnamed_235
Genes (9): C10orf71, CLRN3, ANKRD62, DLG1, CERT1, CUTA, CLSTN1, ZNG1F, CCDC85B

Column: oncotarget-13-28302-s007.xlsx-CC_Genes-Unnamed_237
Genes (9): DMAC1, AMZ2, CYTH2, CNNM1, C1D, CCR8, CNTNAP5, COMMD3, CCDC136

Column: oncotarget-13-28302-s007.xlsx-CC_Genes-Unnamed_238
Genes (9): BICDL1, COL2A1, DMBT1, CD5L, COPS6, AOC1, EMC10, DBF4B, CCDC146

Column: oncotarget-13-28302-s007.xlsx-CC_Genes-Unnamed_242
Genes (9): CCL7, DDIT4, C1orf54, ECE1, CRADD, CDK11B, ESRP2, CPN1, CRNN

Column: oncotarget-13-28302-s007.xlsx-CC_Genes-Unnamed_248
Genes (10): FHIP1A, CDK19, DNMT3B, DAW1, EPSTI1, DBF4, CST3, CARS1, CHI3L1, C5orf47

Column: oncotarget-13-28302-s007.xlsx-CC_Genes-Unnamed_249
Genes (10): CASTOR1, CDKN1B, DPH2, CSTF3, VXN, DCD, ERCC1, FAM177A1, DCAF5, CLCA2

Column: oncotarget-13-28302-s007.xlsx-CC_Genes-Unnamed_253
Genes (9): FAM117B, CHCHD1, CAMK2A, DHTKD1, DUS1L, AP1AR, CFAP119, CLYBL, AP3M1

Column: oncotarget-13-28302-s007.xlsx-CC_Genes-Unnamed_254
Genes (12): CYRIB, DUXB, CNOT10, DDX19A, CHCHD7, ARL4C, APOBEC2, CCDC73, CENATAC, HYCC2, CTSG, DICER1

Column: oncotarget-13-28302-s007.xlsx-CC_Genes-Unnamed_256
Genes (10): COBLL1, DMD, CIBAR1, SPATA31F3, EDC3, CLDN11, ARMC9, DHFR, CTTN, CCNJL

Column: oncotarget-13-28302-s007.xlsx-CC_Genes-Unnamed_258
Genes (10): CLIC1, DNAH12, CDH18, CD33, DPH6, DAP3, EFTUD2, FAM229B, ARL4D, FBXL15

Column: oncotarget-13-28302-s007.xlsx-CC_Genes-Unnamed_259
Genes (10): DCAF6, CDC27, CLTB, ASPRV1, FBXO27, FAM47E, CDK9, ARNT, DPCD, CRADD

Column: oncotarget-13-28302-s007.xlsx-CC_Genes-Unnamed_261
Genes (10): ATG9B, ASIC3, DDX10, DPY19L3, CT45A10, COPZ1, CDRT15, EIF2B1, DYNC2H1, FAS

Column: oncotarget-13-28302-s007.xlsx-CC_Genes-Unnamed_262
Genes (11): CEBPZ, DPYSL5, FER, ELP6, COX5B, ATF7, ATP6V1C2, CRYBG1, DDX24, FBXO21, DYRK1A

Column: oncotarget-13-28302-s007.xlsx-CC_Genes-Unnamed_263
Genes (13): CELF6, DDX31, EAF1, CRYL1, ATXN3L, ATG9B, COX7A2, APBA2, FDCSP, FGD3, EP300, CTXND1, CHAT

Column: oncotarget-13-28302-s007.xlsx-CC_Genes-Unnamed_265
Genes (9): CREBRF, DEFA5, FFAR1, AZU1, CLEC18A, FKBP5, EFCAB8, BEGAIN, EPX

Column: oncotarget-13-28302-s007.xlsx-CC_Genes-Unnamed_266
Genes (9): ERC2, BEX1, FNTA, EFL1, CLASRP, DUT, FGD6, CRP, CTSS

Column: oncotarget-13-28302-s007.xlsx-CC_Genes-Unnamed_267
Genes (9): FGF12, ERICH6, DYDC2, CLDN15, CMTM5, BORCS7, BACH2, CSF2, DGUOK

Column: oncotarget-13-28302-s007.xlsx-CC_Genes-Unnamed_269
Genes (12): CXXC5, DYNLRB2, DLAT, BARHL1, COA1, EIF4H, CXCL3, BTBD10, FOXJ2, COPS2, FJX1, ETV4

Column: oncotarget-13-28302-s007.xlsx-CC_Genes-Unnamed_271
Genes (10): DDC, CATSPER1, EXO5, CXCL6, FLRT1, CRABP1, ELF2, FSCN2, ANKRD13A, COQ4

Column: oncotarget-13-28302-s007.xlsx-CC_Genes-Unnamed_272
Genes (9): DRD5, CORO1C, FCSK, EXOC3L1, DDX10, HDIP1, ANO10, BPIFC, CYB5R2

Column: oncotarget-13-28302-s007.xlsx-CC_Genes-Unnamed_273
Genes (9): CROCC, BTBD17, FAAP24, FOXA1, ANXA7, FZD5, DSC3, CFAP90, CTAGE1

Column: oncotarget-13-28302-s007.xlsx-CC_Genes-Unnamed_274
Genes (9): FOXQ1, FADS1, GABARAPL2, CRTAP, EIF2B1, DDX50, DSG2, ENC1, ARMH2

Column: oncotarget-13-28302-s007.xlsx-CC_Genes-Unnamed_276
Genes (11): ERC2, DDX1, DEFA6, PABIR3, CARD14, C12orf60, FST, ENTPD4, CUL1, CTNNA2, CGB8

Column: oncotarget-13-28302-s007.xlsx-CC_Genes-Unnamed_279
Genes (9): C1orf53, CYP2C19, CCDC196, DLAT, GATA3, FAHD2A, FAM53B, EVX2, GALNT18

Column: oncotarget-13-28302-s007.xlsx-CC_Genes-Unnamed_282
Genes (12): GCFC2, FBXO11, GAREM1, CCER1, DNAH12, C1RL, MIMS1, DLST, DCAF11, CSPG4, EGFR, IFNA13

Column: oncotarget-13-28302-s007.xlsx-CC_Genes-Unnamed_283
Genes (9): CCNDBP1, DPRX, TSLIG2, GCSH, DCBLD2, DMTF1, EIF3K, FBXO48, F2

Column: oncotarget-13-28302-s007.xlsx-CC_Genes-Unnamed_286
Genes (9): CALB2, FAU, ARFGEF3, CDC42EP4, DCUN1D2, DNASE1L1, GGT6, NALF2, EREG

Column: oncotarget-13-28302-s007.xlsx-CC_Genes-Unnamed_287
Genes (10): CALHM3, GIN1, ERLIN1, GIMAP4, FBLL1, DDX43, ARHGEF1, FCHO2, DSCAM, CATSPER1

Column: oncotarget-13-28302-s007.xlsx-CC_Genes-Unnamed_288
Genes (9): ERP29, GLUD1, ARSD, DEGS1, FBH1, CAVIN1, CDH22, FDXACB1, GLS

Column: oncotarget-13-28302-s007.xlsx-CC_Genes-Unnamed_289
Genes (9): FEN1, GMFB, FBXO22, CDH7, FAM47C, GMEB1, CCDC102A, EXOSC8, DEPDC5

Column: oncotarget-13-28302-s007.xlsx-CC_Genes-Unnamed_290
Genes (9): FETUB, F2RL1, CLXN, CELSR2, EEF1AKMT3, FGD4, ODAD1, GNPDA2, DESI2

Column: oncotarget-13-28302-s007.xlsx-CC_Genes-Unnamed_291
Genes (10): EVA1A, FEZ2, FAM120A, CEP44, CGB8, GOLIM4, CCDC138, FGF6, GNG2, EFHC1

Column: oncotarget-13-28302-s007.xlsx-CC_Genes-Unnamed_292
Genes (10): CCKAR, FAM124B, DLEU7, EIF1B, GPR157, CEP63, EIF1, GNRHR, FGF13, FITM2

Column: oncotarget-13-28302-s007.xlsx-CC_Genes-Unnamed_293
Genes (10): FKBP15, FBXO48, FAM168A, EIF2D, FADS3, CCL21, DNAH5, ATP9A, FHOD3, GPRIN2

Column: oncotarget-13-28302-s007.xlsx-CC_Genes-Unnamed_294
Genes (10): GASK1B, FEZF2, CLNS1A, GTF2A2, FAM170B, BCAS3, CCNY, FIS1, GPLD1, EIF2S1

Column: oncotarget-13-28302-s007.xlsx-CC_Genes-Unnamed_295
Genes (11): GPR137B, FGF6, ERLIN1, CLPX, DPH3, FKBP6, CCZ1, GTF3A, EIF3I, EMILIN3, FNDC3A

Column: oncotarget-13-28302-s007.xlsx-CC_Genes-Unnamed_296
Genes (11): CNOT2, FOXO1, CD1A, EIF4E2, GULP1, GRIA4, ETNPPL, FGF8, FOXJ1, FAM8A1, ERP29

Column: oncotarget-13-28302-s007.xlsx-CC_Genes-Unnamed_297
Genes (14): CD207, FOXO3, FAT2, FPGS, FABP7, DRAM1, EIF4EBP1, CNOT6L, GRM3, HAUS3, G6PC2, FRG2C, CST6, EVA1B

Column: oncotarget-13-28302-s007.xlsx-CC_Genes-Unnamed_298
Genes (13): COG3, CDC16, EXOSC8, ANGPTL4, EIF5A, BLOC1S1, DSE, FOXS1, HBS1L, GABRA3, PABIR2, FAXC, GSTT1

Column: oncotarget-13-28302-s007.xlsx-CC_Genes-Unnamed_299
Genes (9): FUT1, ANKRD22, FXYD1, FBLN5, CDC26, EIF5AL1, HEMGN, F2RL1, GABRA6

Column: oncotarget-13-28302-s007.xlsx-CC_Genes-Unnamed_300
Genes (10): GABRG1, FAM180B, ELN, GTF2IRD1, FABP2, HERC4, CEACAM19, G3BP2, GCN1, FBXW10

Column: oncotarget-13-28302-s007.xlsx-CC_Genes-Unnamed_301
Genes (12): CEBPZ, GABRB3, FCGRT, CALHM4, ELOC, BNIP3, PABIR1, HEXIM1, H2BW1, GFAP, GOLGA6L9, GABRR3

Column: oncotarget-13-28302-s007.xlsx-CC_Genes-Unnamed_302
Genes (12): GALNTL5, HAS2, FGF13, GAL, EMC4, FAM168A, HBA2, GGCX, CENPT, EVA1A, DYNC1LI1, CTDSPL

Column: oncotarget-13-28302-s007.xlsx-CC_Genes-Unnamed_303
Genes (10): FAM170A, ENO1, ECI2, GIPR, CEP295NL, CTR9, FKBP2, HCAR1, GALNT11, FBN3

Column: oncotarget-13-28302-s007.xlsx-CC_Genes-Unnamed_304
Genes (10): GDF2, JHY, FMOD, FBXO30, GALNT8, GK, CIB1, TASOR2, FAM170B, CTXND1

Column: oncotarget-13-28302-s007.xlsx-CC_Genes-Unnamed_307
Genes (9): HOMEZ, FGF16, GJD2, FZD1, C3orf52, HERC3, EFR3B, CYP39A1, CNOT11

Column: oncotarget-13-28302-s007.xlsx-CC_Genes-Unnamed_308
Genes (11): AOPEP, HOOK2, FIGLA, HERC5, GDI2, FAT2, COL18A1, FZD4, EXOSC10, DARS1, GOLGA1

Column: oncotarget-13-28302-s007.xlsx-CC_Genes-Unnamed_309
Genes (11): GOLGA3, EHMT1, GGTLC3, COL1A1, H2AC18, GNGT1, HPS1, FCGRT, CACNA1D, FAH, FZD8

Column: oncotarget-13-28302-s007.xlsx-CC_Genes-Unnamed_310
Genes (9): GNL3L, GOLGA4, GAB3, DCBLD2, NIBAN2, HS6ST1, COL1A2, FCN2, GIPC2

Column: oncotarget-13-28302-s007.xlsx-CC_Genes-Unnamed_312
Genes (11): FOXJ3, GJC2, FIZ1, COL4A1, GOLGA1, CCDC14, HSD11B1L, GPR179, GAL, DGKE, FAM133B

Column: oncotarget-13-28302-s007.xlsx-CC_Genes-Unnamed_313
Genes (9): CCDC152, FSHR, GOLGA6A, GPR183, DLG4, GKN1, COL5A1, HBA2, GALNT14

Column: oncotarget-13-28302-s007.xlsx-CC_Genes-Unnamed_314
Genes (12): COL5A2, HTR3E, CCDC157, FUT2, HPS5, GP2, HKDC1, DMKN, GPR52, POFUT4, FAM13B, GLYATL3

Column: oncotarget-13-28302-s007.xlsx-CC_Genes-Unnamed_315
Genes (13): GPR179, GRK3, FZD9, FYB2, COL5A3, DSPP, HSPA1B, GOLGA6L2, GAR1, EME2, IBTK, CCDC160, FAM184A

Column: oncotarget-13-28302-s007.xlsx-CC_Genes-Unnamed_316
Genes (13): COL6A1, GAS7, IFT25, GSC, KISS1, HGH1, GOT1, FZD1, ICE1, CCDC18, GALNT3, GPR6, EMP3

Column: oncotarget-13-28302-s007.xlsx-CC_Genes-Unnamed_317
Genes (10): IGIP, EPB41, GATM, CCL3L3, FZD8, GPN1, GJC3, DXO, GSG1L, COL6A2

Column: oncotarget-13-28302-s007.xlsx-CC_Genes-Unnamed_318
Genes (9): COL6A3, DYNC1I1, GRK1, GALR3, EPS8L3, IKZF2, FAM24B, GJE1, HYKK

Column: oncotarget-13-28302-s007.xlsx-CC_Genes-Unnamed_319
Genes (12): DZIP3, GSTA1, COL6A6, ERCC5, GLYAT, IKZF3, FAM25C, CD177, HPR, GSTP1, GCM1, ICOS

Column: oncotarget-13-28302-s007.xlsx-CC_Genes-Unnamed_320
Genes (10): GAR1, IFI44, GTPBP10, CD19, ESD, COLQ, SACK1G, GSG1L, IL5, GLYATL2

Column: oncotarget-13-28302-s007.xlsx-CC_Genes-Unnamed_321
Genes (9): GTPBP1, GMCL2, GCM1, CORO6, IMPA1, FGF21, CD1B, IFI44L, HAUS6

Column: oncotarget-13-28302-s007.xlsx-CC_Genes-Unnamed_322
Genes (10): ECD, FGFBP1, COX18, CD38, INHBB, H3-3A, APOC3, GIMAP6, EZR, IFIH1

Column: oncotarget-13-28302-s007.xlsx-CC_Genes-Unnamed_323
Genes (10): MAGED4, FH, F2R, GIT2, IPMK, GOLGA8Q, HIGD2A, CSMD2, CDC25B, IFIT2

Column: oncotarget-13-28302-s007.xlsx-CC_Genes-Unnamed_324
Genes (10): IFIT5, IQANK1, GUCA2B, CEP128, HECTD1, H2AC8, EFNB2, GJA5, FAAH, GIMAP1

Column: oncotarget-13-28302-s007.xlsx-CC_Genes-Unnamed_325
Genes (10): IRF3, FLII, HAO1, GPR157, GIT2, GKN2, H2AC20, FAAH2, IFITM1, CFAP44

Column: oncotarget-13-28302-s007.xlsx-CC_Genes-Unnamed_326
Genes (10): GKN2, EIF4B, IFITM3, FAM163B, GPRC6A, CUL4A, HAO2, HIGD1B, GMNC, ITGB1

Column: oncotarget-13-28302-s007.xlsx-CC_Genes-Unnamed_330
Genes (9): HHLA1, HCN1, KCNJ6, PHETA1, KCNJ11, FOXN3, CYP2C19, GPNMB, HNRNPC

Column: oncotarget-13-28302-s007.xlsx-CC_Genes-Unnamed_331
Genes (10): KISS1, C22orf39, GPR4, IGSF11, FAM221B, KCTD3, FRZB, GSTA3, HNRNPM, HMX2

Column: oncotarget-13-28302-s007.xlsx-CC_Genes-Unnamed_332
Genes (9): IL18, GPRC6A, C6orf52, DEFA3, ATPSCKMT, CMYA5, HOPX, GSTP1, KATNIP

Column: oncotarget-13-28302-s007.xlsx-CC_Genes-Unnamed_333
Genes (9): GRIA4, DEFA4, GALE, CA10, GUCY1A2, HMGA1, KIF2A, FANK1, IL19

Column: oncotarget-13-28302-s007.xlsx-CC_Genes-Unnamed_336
Genes (10): DMAC1, HOXC5, KLHL25, FBXO30, HSPA14, HERC1, CATSPERB, HSDL1, GSTA3, CR2

Column: oncotarget-13-28302-s007.xlsx-CC_Genes-Unnamed_337
Genes (11): HTATIP2, CRLF3, FBXO3, CATSPERZ, GDAP1L1, IGDCC3, HRG, ILKAP, LRRC37A2, DNAJC13, KLHL26

Column: oncotarget-13-28302-s007.xlsx-CC_Genes-Unnamed_339
Genes (10): FCHO1, ING4, DSC1, INPP5F, CSRP2, CCDC117, GUCA1B, KLHL38, HYDIN, GJB3

Column: oncotarget-13-28302-s007.xlsx-CC_Genes-Unnamed_342
Genes (10): IQANK1, FLOT1, HTR4, GOT2, HPS4, IPMK, CXCL1, IGFBPL1, E2F6, FOSL2

Column: oncotarget-13-28302-s007.xlsx-CC_Genes-Unnamed_343
Genes (11): FOXN1, ECE1, HSD17B12, FOXD4L5, GPD2, HMHB1, KRT7, IRF7, HTR7, CYP24A1, IRF2BP1

Column: oncotarget-13-28302-s007.xlsx-CC_Genes-Unnamed_347
Genes (10): GRPEL2, IL25, HNRNPA1, ITIH6, FXYD4, FYTTD1, DCK, INO80, HTR1A, LDHD

Column: oncotarget-13-28302-s007.xlsx-CC_Genes-Unnamed_348
Genes (11): GAL3ST1, GAA, KCNG1, CILK1, HNRNPA1L3, INPP5A, DDIT3, CRISP1, ITPRIPL2, GSKIP, LIN7C

Column: oncotarget-13-28302-s007.xlsx-CC_Genes-Unnamed_353
Genes (10): GLP1R, GLIPR2, KBTBD7, IQUB, LRFN1, KCNH7, KDM7A, DEFA5, H3-3B, DMRTC1

Column: oncotarget-13-28302-s007.xlsx-CC_Genes-Unnamed_354
Genes (10): KLHL21, GLYATL2, LRRC37A2, BRD10, GOLM1, HADHA, NAA11, DNAH7, KCTD20, KBTBD8

Column: oncotarget-13-28302-s007.xlsx-CC_Genes-Unnamed_355
Genes (12): KLC1, FAM167B, LRRC70, GNB4, KCNQ5, HOXD11, KIAA0825, GPALPP1, KPRP, DNAJC8, NACA2, HAUS1

Column: oncotarget-13-28302-s007.xlsx-CC_Genes-Unnamed_356
Genes (11): GNG11, LRRCC1, KIAA1549, DUOXA2, HBE1, KCNJ16, KIF13A, GPR150, HPGDS, KLC4, FAM170B

Column: oncotarget-13-28302-s007.xlsx-CC_Genes-Unnamed_357
Genes (10): KCTD6, HSPA4L, FAM174A, GNG12, HCCS, KIF1A, DPH5, KLB, LY6G5B, STRIT1

Column: oncotarget-13-28302-s007.xlsx-CC_Genes-Unnamed_358
Genes (10): LYPD6B, HDAC3, KLHL24, KLHDC3, PSME3IP1, KIF20B, GUSB, GOLGA2, DUOXA1, MGAT5B

Column: oncotarget-13-28302-s007.xlsx-CC_Genes-Unnamed_359
Genes (11): GOLGA6L10, KLHL38, EDARADD, CALHM5, HTR2C, NETO2, HAP1, EFNA1, KERA, HEATR1, KIN

Column: oncotarget-13-28302-s007.xlsx-CC_Genes-Unnamed_360
Genes (11): HNRNPUL2, NGB, LYRM4, KMO, H2BC1, EID2B, FAM90A8, KMT2C, HTR3C, HDAC5, GOLGA6L4

Column: oncotarget-13-28302-s007.xlsx-CC_Genes-Unnamed_361
Genes (11): FDXACB1, GOLGA7, KIAA1586, HS3ST2, H2AP, LZTS2, ELP5, ELL3, NPBWR1, KMT2D, HESX1

Column: oncotarget-13-28302-s007.xlsx-CC_Genes-Unnamed_362
Genes (10): GOLT1A, KRT24, KRTAP1-4, HEXA, MAP3K19, IARS1, EMP2, KXD1, HS3ST3A1, HSF4

Column: oncotarget-13-28302-s007.xlsx-CC_Genes-Unnamed_363
Genes (9): FIBCD1, IARS2, GPR142, KRT33A, MAPK8, ENC1, FAM163B, LCA5, PANO1

Column: oncotarget-13-28302-s007.xlsx-CC_Genes-Unnamed_371
Genes (9): LHX8, HCFC2, IL1A, INAFM1, HOXA3, JADE3, MMP10, LDHB, MIEF2

Column: oncotarget-13-28302-s007.xlsx-CC_Genes-Unnamed_375
Genes (9): GPR148, ITM2B, KCNK3, PSG4, GDNF, HOXB8, RUMY2, LRP5, INSL4

Column: oncotarget-13-28302-s007.xlsx-CC_Genes-Unnamed_376
Genes (9): GFM1, PSG5, KCNMA1, INTS12, HIP1R, ITPKB, HOXC4, LRRC45, FATE1

Column: oncotarget-13-28302-s007.xlsx-CC_Genes-Unnamed_383
Genes (10): MALT1, IGF2BP1, MMEL1, KIF21A, HTR2A, KIF2A, FKBP11, GPANK1, LMO7, MAGEB6

Column: oncotarget-13-28302-s007.xlsx-CC_Genes-Unnamed_384
Genes (11): H2AP, OR52P1, MAN1A2, MRPL34, LONRF3, KLHL23, GPR162, LMTK2, MAGEL2, FOXA1, KIF27

Column: oncotarget-13-28302-s007.xlsx-CC_Genes-Unnamed_385
Genes (10): GRP, MARK3, MRPS6, FOXN2, LRRC72, KPNA6, OR6C68, LNX1, MAP7D2, IFNLR1

Column: oncotarget-13-28302-s007.xlsx-CC_Genes-Unnamed_386
Genes (10): KPNB1, MTDH, LYPD8, GSK3A, IGSF11, IFNA1, MARK1, MBD2, IGFBP7, LRMDA

Column: oncotarget-13-28302-s007.xlsx-CC_Genes-Unnamed_388
Genes (11): MCIDAS, KRT38, LAD1, MAG, KRT36, ORC6, MELTF, GAN, MYCN, GTF2H2, LRRC8C

Column: oncotarget-13-28302-s007.xlsx-CC_Genes-Unnamed_390
Genes (10): IGSF21, MAP3K6, METTL4, KRT74, GUCA1A, MAGEB10, IRAK4, N4BP3, MFN1, LCE3D

Column: oncotarget-13-28302-s007.xlsx-CC_Genes-Unnamed_391
Genes (10): NAGK, IRF2, TMT1B, MAGEF1, GPR19, MAP4K4, IL23A, LCE3E, LMOD3, KRT82

Column: oncotarget-13-28302-s007.xlsx-CC_Genes-Unnamed_392
Genes (12): LMTK3, MIIP, LCE5A, NAP1L1, KRTAP5-4, MANBA, KRT35, MAPK15, HACD2, ISOC1, GRAP, MIA3

Column: oncotarget-13-28302-s007.xlsx-CC_Genes-Unnamed_394
Genes (9): HCRT, MATN3, LDLRAD4, LARP4B, INO80B, ITGA2B, NAT8, GSG1, MIEN1

Column: oncotarget-13-28302-s007.xlsx-CC_Genes-Unnamed_395
Genes (9): LRRC53, ITGB5, LDHA, INSM1, MIPOL1, LEMD1, MARK3, MBL2, KRTAP5-5

Column: oncotarget-13-28302-s007.xlsx-CC_Genes-Unnamed_396
Genes (10): LSR, LGI2, KCNH4, INTS4, PSG1, H4C14, NCOA5, MCOLN2, HAUS4, MC3R

Column: oncotarget-13-28302-s007.xlsx-CC_Genes-Unnamed_397
Genes (9): LYPD1, LARP4B, HEATR3, LCE2C, KCNH8, ITGA1, LIMD2, MDK, PSG11

Column: oncotarget-13-28302-s007.xlsx-CC_Genes-Unnamed_398
Genes (9): LBX2, ITGB1BP1, LIMS2, KCNMB2, HERPUD1, PSG4, NDUFV2, MAP3K15, SLC71A1

Column: oncotarget-13-28302-s007.xlsx-CC_Genes-Unnamed_421
Genes (9): MTM1, MYL10, LYRM7, LLPH, JPH2, MEOX1, OTUD4, KRTAP5-7, MTSS2

Column: oncotarget-13-28302-s007.xlsx-CC_Genes-Unnamed_422
Genes (9): MUC19, MUC5AC, MUC13, MTMR4, KRTAP5-8, P2RY2, KCNH1, LRRC27, MAFB

Column: oncotarget-13-28302-s007.xlsx-CC_Genes-Unnamed_423
Genes (10): KCTD10, KRTAP5-9, LRRC38, MVB12B, TMT1B, MYH7, MAP4K2, MTRF1, PAM16, MUC7

Column: oncotarget-13-28302-s007.xlsx-CC_Genes-Unnamed_424
Genes (9): MFAP4, KDM4D, LAMP2, NANOG, MUC5B, PARS2, LTBR, MC2R, MX1

Column: oncotarget-13-28302-s007.xlsx-CC_Genes-Unnamed_425
Genes (10): MYT1L, MCHR2, LY6G6C, MYLIP, KLK13, NAA11, MGP, PCDHA8, LANCL1, MVK

Column: oncotarget-13-28302-s007.xlsx-CC_Genes-Unnamed_426
Genes (9): MYCBP2, MAGEA1, KLK14, PCGF5, LAPTM4A, NECAB1, NAP1L4, MYO16, NANOGP8

Column: oncotarget-13-28302-s007.xlsx-CC_Genes-Unnamed_430
Genes (9): IL12RB2, NECTIN4, NKX3-2, PDP2, MCU, NDUFS5, NDEL1, NOS1, KRT10

Column: oncotarget-13-28302-s007.xlsx-CC_Genes-Unnamed_435
Genes (9): PGBD1, MLLT10, NR2F1, TMEFF1, MMP23B, LMNTD2, NKAIN1, NKX2-1, NPY2R

Column: oncotarget-13-28302-s007.xlsx-CC_Genes-Unnamed_436
Genes (10): NR2F2, PGBD4, NFX1, MOG, INTU, MLLT11, NKX6-2, KRTAP12-4, NRL, NLRC5

Column: oncotarget-13-28302-s007.xlsx-CC_Genes-Unnamed_437
Genes (9): MRAP2, IP6K3, LRRC56, MOCOS, NRDE2, PHAX, NLE1, LPIN2, NFYC

Column: oncotarget-13-28302-s007.xlsx-CC_Genes-Unnamed_438
Genes (12): PHKG2, NXPE1, MPDU1, MRLN, MRPL44, NRAS, IRF2, LRRC58, LCE4A, LRCOL1, NMRK1, NSUN5

Column: oncotarget-13-28302-s007.xlsx-CC_Genes-Unnamed_439
Genes (9): PHLDB3, NIP7, LRSAM1, LHX1, MPP2, LRRC19, NOL8, OIP5, ISG20

Column: oncotarget-13-28302-s007.xlsx-CC_Genes-Unnamed_440
Genes (10): MRGPRF, PIEZO1, NKX2-3, OLAH, NPAT, MRPS31, MRPL23, NUDT1, LRRC71, ITGAV

Column: oncotarget-13-28302-s007.xlsx-CC_Genes-Unnamed_441
Genes (11): MRPL28, LVRN, NLRP13, PITPNM1, NUDT5, NPIPB13, TH, NRDC, ITGB7, MRPL21, OR2J3

Column: oncotarget-13-28302-s007.xlsx-CC_Genes-Unnamed_442
Genes (11): OR2L3, MRPL35, NUDT9, CFAP91, NPNT, LY96, MRPL23, PLA2G15, TIRAP, NOX3, NRG1

Column: oncotarget-13-28302-s007.xlsx-CC_Genes-Unnamed_445
Genes (11): KAT8, MAFB, MAGEA8, MYMK, NR0B1, OASL, NRBF2, OGDH, TMEM35B, PLXNA3, MRPL57

Column: oncotarget-13-28302-s007.xlsx-CC_Genes-Unnamed_446
Genes (10): NR5A1, PLXNB3, CIMAP1D, MYL1, MAIP1, MRPS11, OR5K3, MATCAP1, IRAG1, NT5C3B

Column: oncotarget-13-28302-s007.xlsx-CC_Genes-Unnamed_447
Genes (12): MRPS15, OR1D4, OCA2, POLR2M, MS4A13, NT5DC2, OR11H7, MAP3K20, OR5K4, MYL2, KIF20B, MAP1LC3B2

Column: oncotarget-13-28302-s007.xlsx-CC_Genes-Unnamed_449
Genes (9): OS9, MCCC1, OR10A7, MTCH2, OSTN, OR1F1, NUP98, POR, NANOGP8

Column: oncotarget-13-28302-s007.xlsx-CC_Genes-Unnamed_450
Genes (9): OR51B2, OSR1, KRT23, NXPH2, NAV2, OTC, ME2, MCOLN1, OR10H5

Column: oncotarget-13-28302-s007.xlsx-CC_Genes-Unnamed_453
Genes (10): MYL1, MGAT5, OR10P1, PARP12, PPM1A, MIGA2, OR51C1, OR56B1, TSSK3, OR10C1

Column: oncotarget-13-28302-s007.xlsx-CC_Genes-Unnamed_455
Genes (9): OR51Q1, PBX2, LEPROTL1, MUC7, USP17L13, MYL9, NDUFAF7, PPP1R37, PDS5B

Column: oncotarget-13-28302-s007.xlsx-CC_Genes-Unnamed_456
Genes (9): MYRIP, OR8B3, MYMK, OR14I1, PPP2R3C, NEU3, PCDHB15, OR52W1, PGA3

Column: oncotarget-13-28302-s007.xlsx-CC_Genes-Unnamed_462
Genes (8): NET1, PCDHGC5, NCAPD3, OR4A16, PABPC1L, PRKAR1A, POLR2F, PDK3

Column: oncotarget-13-28302-s007.xlsx-CC_Genes-Unnamed_464
Genes (9): POLB, PCMTD2, NDN, NFE2L1, MPP1, MMD, PRKD3, PCDHA10, PFKP

Column: oncotarget-13-28302-s007.xlsx-CC_Genes-Unnamed_466
Genes (10): MRO, OR4D9, PROM2, MPHOSPH10, NDRG2, PCDHA12, PDE10A, PPP3R2, NIFK, PFN4

Column: oncotarget-13-28302-s007.xlsx-CC_Genes-Unnamed_467
Genes (9): MRPL1, MRPS27, PRAC1, PDE9A, POMGNT1, OBP2B, OR4F6, PCDHA2, PRR12

Column: oncotarget-13-28302-s007.xlsx-CC_Genes-Unnamed_468
Genes (8): PCDHA6, MRPL48, NOP10, OPA3, PRAMEF12, PRRG1, POTED, PDLIM2

Column: oncotarget-13-28302-s007.xlsx-CC_Genes-Unnamed_469
Genes (12): PSD4, LIPK, PDPN, OR4X1, NOP14, PRKAB2, OPRD1, PCDHA7, NEGR1, MS4A4A, DNAAF6, PROK1

Column: oncotarget-13-28302-s007.xlsx-CC_Genes-Unnamed_470
Genes (13): PROP1, MRPS9, PDX1, PCDHA8, MS4A7, NEUROG2, OR5A1, NPHP3, PRKCZ, LMBR1, PSMC1, OR10A4, PIR

Column: oncotarget-13-28302-s007.xlsx-CC_Genes-Unnamed_472
Genes (10): NPSR1, PSMD12, TAL2, MSR1, PCDHAC1, OR13C3, MTA3, PLA2G3, LOXL2, OR5K1

Column: oncotarget-13-28302-s007.xlsx-CC_Genes-Unnamed_473
Genes (9): PCDHB1, PTCHD4, PGPEP1, NRAS, TH, OR13C4, PLAA, PRSS38, OR6J1

Column: oncotarget-13-28302-s007.xlsx-CC_Genes-Unnamed_474
Genes (9): PHF14, OR6K3, PLEKHG3, LUC7L3, PTP4A1, NOP2, PRSS53, OR13C8, NUDT15

Column: oncotarget-13-28302-s007.xlsx-CC_Genes-Unnamed_475
Genes (11): LPA, PSG3, MTHFD2L, OR6P1, NANOS3, OR2A25, PCYT2, LYPD2, PYCARD, PHKG1, PLK5

Column: oncotarget-13-28302-s007.xlsx-CC_Genes-Unnamed_476
Genes (11): PDHX, PHTF1, OR2B3, ODAM, LRMDA, TMEM35B, OR7A10, QSER1, PLXNA2, NAP1L4, LZTS1

Column: oncotarget-13-28302-s007.xlsx-CC_Genes-Unnamed_478
Genes (10): MYL12BP2, POLE3, PDX1, OR52B2, LRP6, RAB11FIP4, NDFIP1, OR8B12, OLFM3, PIK3C2G

Column: oncotarget-13-28302-s007.xlsx-CC_Genes-Unnamed_479
Genes (11): NDOR1, OOEP, MYNN, RAB28, OR8K3, POLR1E, MFGE8, OR52N5, LRRC10B, PIK3R4, PER3
